Paper: PMC3613160
Gene lists read by software from the paper's tables and supplementary files (Rummagene). Names were converted to human gene symbols, whatever the organism studied; row order is not kept.

Column: ddt017.nxml--Protein
Caption: Because the HSA**2**  Range of expression levels for selected proteinsControlAPPSOD1ITSN1DYRK1ApERK1/2pELK1GSK3BBRAFMTORERBB4ARCpCFOS
Genes (9): APP, ARC, BRAF, DYRK1A, ERBB4, GSK3B, ITSN1, MTOR, SOD1

Column: supp_ddt017_ddt017supp3.xls-Cerebellum-Cerebellum
Caption: Supplementary Data
Genes (35): ADARB1, AKT1, APP, BAD, BAX, BCL2, BDNF, BRAF, CASP3, CAT, CCT8, CDK5, CHAF1B, CREB1, DONSON, DYRK1A, ETS2, FTCD, GAD2, GFAP, GRIA4, GRIN2A, GRIN2B, GSK3B, ITSN1, MAP2K7, MAPK8, NTRK1, NUMB, PRKCA, PRMT2, SHH, SOD1, SYP, TRPM2
